Source: Rummagene, which extracts columns of genes from supplementary tables. Genes are given as human symbols even where the study used another organism, and not in the table's order.

Genes (6): CYP1A2, PDE1A, NFATC1, CERKL, MAN2B2, NAGLU
Column: 12864_2017_4247_MOESM2_ESM.docx-1-Gene
Caption: variants and estimated per-individual heterozygosity (~inbreeding), pairwise relatedness, and sex-check using PLINK (Additional file **2**)  Sequence quality statistical and candidate gene list. (DOCX 18 kb)

Paper: PMC5738135
